Paper: PMC11684814
Source: Rummagene, which extracts columns of genes from supplementary tables. Genes are given as human symbols even where the study used another organism, and not in the table's order.

Column: jci-135-177793-s011.pdf-1-RGCC
Genes (18): ACY3, AREG, CCR2, CD1C, CD1D, CD1E, CLEC5A, DEPTOR, ENHO, FCER1A, FLT3, FN1, IGFBP7, IL1R2, ITGB7, LMNA, MTMR11, NRGN

Column: jci-135-177793-s011.pdf-3-S100A12
Genes (18): CCL2, CD36, CD79B, CDKN1C, CYP1B1, DMXL2, EIF1AY, IFI44L, IFIT1, IFIT3, MAP2K4, MTSS1, RBP7, RYR1, SIGLEC1, TCF7L2, TECPR1, ZXDC

Column: jci-135-177793-s011.pdf-4-PIK3R6
Genes (19): APOC1, BIRC3, C1QA, C1QB, C1QC, CCL22, CCR7, CH25H, CLIC3, ETS1, HOPX, IL7R, ITM2C, LAMP3, LILRA4, PTGDS, S100B, SCIN, TREM2

Column: jci-135-177793-s011.pdf-8-CCR7
Genes (14): ACTN1, ADTRP, AIF1, FCRL3, FHIT, FOXP3, IKZF2, IL2RA, PASK, RTKN2, SATB1, STAM, TIGIT, TSHZ2

Column: jci-135-177793-s012.xlsx-ST5-Supplemental_Table_5_Gene_signatures_generated_or_obtained_from_the_literature
Genes (61): ADAMTS1, ARHGAP5, ARSB, ASPH, ATP6V0A2, BASP1, BIN1, BRD2, CD33, CH25H, CMTM6, CSF3R, CST3, CTSF, CX3CR1, DAGLB, EEIG2, ELMO1, ENTPD1, F11R, FCRL2, FMNL3, FRMD4A, FSCN1, GEM, GLUL, GPR155, GPR34, HERPUD1, HEXB, INPP5D, ITGB5, KCNK6, LDHB, LHFPL2, MTCL2, NFKBIA, OLFML3, P2RY12, P2RY13, PDE3B, QKI, RASAL3, RGS1, SELPLG, SERPINE2, SIPA1, SLC29A3, SLC2A5, SMAD7, SMAP2, SNX18, SPARC, SPATA13, SRGAP2B, SRGAP2C, TANC2, TGFBR1, TMEM119, TREM2, WSB1

Column: jci-135-177793-s012.xlsx-ST5-Unnamed_1
Genes (14): APOE, C1QA, C1QB, C1QC, CD63, CD74, CXCL16, HLA-DPB1, HLA-DRA, HLA-DRB1, IFITM2, LYVE1, LYZ, TREM2

Column: jci-135-177793-s012.xlsx-ST5-Unnamed_3
Genes (94): ABCA1, ACE, ADAM12, AFDN, ALOX5, AMPD2, ANK1, ANKRD28, ANO9, ARL14EP, B3GALT2, CCL20, CCR6, CFH, CHN1, CHPF2, CMTM6, COL5A3, COLQ, CPNE7, CR1, CRYBG1, CS, CTSH, CXCR6, CYB561A3, EEF1AKMT3, ELAPOR1, ELK3, ELOVL4, EPG5, FRY, FUT7, GPR15, HK1, HLF, HSF4, IL17RE, IL1R1, IL23R, IL4I1, JAML, KCNN4, KDSR, KIF5C, KIT, KLF8, LGALS3, LONRF3, LTK, MAF, MAP3K4, MB21D2, MCF2L2, MGLL, MIGA2, MYADM, MYC, MYO16, NR1D1, ODF2L, P2RY14, PABPC1, PFKFB3, PFKL, PLD1, PTPN13, RARG, RBMS1, RGS18, RHEX, RIOX2, RORA, RORC, SCART1, SCRN1, SESN1, SLC31A2, SLC35G1, SLC4A10, SLC7A8, SPTAN1, STON1, TMEM273, TNFRSF25, TNFSF13B, TOM1, TRAF3IP2, TRIM46, TRIQK, TSPAN15, USP10, WDFY2, WDR59

Column: jci-135-177793-s012.xlsx-ST5-Unnamed_4
Genes (12): CCR5, CXCR3, DHRS3, EGR1, GZMA, GZMK, IL12RB2, PLEKHA7, PLPP2, RNF157, RPS6KA2, YARS1

Column: jci-135-177793-s012.xlsx-ST5-Unnamed_5
Genes (58): ACVR2A, ADGRE1, ALS2CL, ANXA1, ARHGAP15, ARHGAP32, ASPH, AXIN2, CBR3, CD79A, CDH1, CDO1, CHDH, CLIP3, CNIH4, CRIP2, CTSL, CYSLTR1, DENND5A, EDN3, EEIG1, EEPD1, EFHC2, EPHA4, F11R, FHIT, FXYD7, GALT, GCSAM, GLIPR1, GPR146, HYI, IL11RA, IL2, IL4R, IL9R, KRT1, LAT2, LIMS2, NEK6, NOS3, NR3C1, NRIP3, PKP2, PPP1R2, PRKCA, PTGDR2, SIGMAR1, SLC40A1, SUSD4, TBCD, TESPA1, TMEM200A, TNFRSF11A, TNFSF10, TNFSF11, TPPP, ZNF462

Column: jci-135-177793-s012.xlsx-ST5-Unnamed_6
Genes (202): ACAP3, ACER3, ACTN4, ADAM8, ADAMTSL4, ADCY4, ANKLE1, ANKRD28, ARHGEF4, ATG4A, ATP10D, AZIN2, BCL7A, BMPR2, BRSK1, BTBD7, C10orf67, C12orf60, CACNB1, CACNB3, CAMK2G, CAMSAP2, CAMTA1, CAPN2, CARD19, CCDC88A, CCR10, CD101, CD109, CD63, CD9, CDC42BPB, CDS1, CEL, CFAP45, CGAS, CIART, CLU, CMIP, CORO2A, CTBP2, DAGLA, DAPK2, DBP, DDIT4, DGCR8, DIAPH1, DIP2C, DLGAP4, DNAAF9, DUSP7, EEIG2, ELL, EML6, ETS2, FGF18, FHL3, FHOD1, FMO5, FSCN1, GAK, GALNT6, GARNL3, GARRE1, GLB1L2, GLG1, GTF2IRD1, H3C4, HASPIN, HEATR3, HIPK2, HOMER2, HPGD, ITGAE, ITPR3, KIAA0232, KIAA0825, KIFC2, L1CAM, LARGE2, LCP1, LGALS1, LMNTD2, LMO4, LONRF2, LOXL1, LPAR6, LSS, MAP4, MAP6, MC1R, MCTP1, MECP2, MFHAS1, MGLL, MICAL1, MMRN2, MTM1, MTSS1, MVB12B, MXRA7, MYH9, MYO18A, MYO1C, MYO1G, NBEAL1, NBEAL2, NEDD4L, NSD2, OTUD1, PAFAH1B1, PAG1, PAK1, PAQR6, PDLIM2, PDZD2, PER1, PER3, PFKL, PHLDA1, PI16, PICALM, PIK3R3, PLCB3, PLEC, PLIN2, PLOD3, PLP2, PLXNB1, POGZ, PPFIBP1, PPP4R1, PROSER2, PRRC2B, PRRT2, PTTG1IP, RAB11FIP5, RABAC1, RAD9A, RALGPS1, RBMS1, RCBTB2, RECQL, REEP4, RFX7, RIPOR3, ROGDI, RPGR, S100A10, S100A4, S100A6, SCO2, SCPEP1, SEPTIN11, SGO1, SLC16A2, SLC16A6, SLC20A1, SLC22A3, SLC22A5, SLC25A30, SLC4A8, SLC9A6, SLF1, SMARCD3, SOS1, SOWAHC, SPATS2L, SPTBN5, STARD9, STING1, STX1A, STX4, STXBP1, SUN1, SUSD6, SVIL, SYCP2, TAOK2, TCF25, TEF, TENM4, TESK1, TNFSF10, TOB1, TOP6BL, TPM4, TRAM2, TRERF1, TRIM2, TUBG2, UBAP1L, UBL3, UCKL1, USP5, VAV2, VIM, VWA7, ZDHHC11, ZFYVE28, ZNF438, ZYG11A
